Paper: PMC7758434
Source: Rummagene, which extracts columns of genes from supplementary tables. Genes are given as human symbols even where the study used another organism, and not in the table's order.

Column: fgene-11-579215.nxml--Symbol
Caption: whereas, among the downregulated genes, PI3 and MAP2K1 had the largest nodes (highest degrees) (**Table 2**)  Key of the immune related genesNameMAP2K1PI3PTGS2EGFRIFNA2MAP2K2CCL26HSP90AA1CAMPSTAT3IL2RAIL4RIL10IL2IL6CSF3PLAUTNFRSF10BPIK3R3
Genes (22): CCR10, CHUK, CSH1, CSHL1, DEFB127, DEFB131A, GH2, GPER1, IAPP, IL10RA, IL21R, IRF5, LCN2, MAP2K1, NEO1, NLRX1, NR3C1, PI3, RETN, SEMA4G, SSTR1, TYK2

Column: fgene-11-579215.nxml--Unnamed_2
Genes (19): CAMP, CCL26, CSF3, EGFR, HSP90AA1, IFNA2, IL10, IL2, IL2RA, IL4R, IL6, MAP2K1, MAP2K2, PI3, PIK3R3, PLAU, PTGS2, STAT3, TNFRSF10B
